Paper: PMC11697744
Gene lists read by software from the paper's tables and supplementary files (Rummagene). Names were converted to human gene symbols, whatever the organism studied; row order is not kept.

Column: 12920_2024_2080_MOESM2_ESM.xlsx-Target_genes_Venn_diagram-18_elements_included_exclusively_in_Signaling_pathways_regulating_pluripotency_of_stem_cells
Genes (18): BMI1, ESRRB, GSK3B, HAND1, HESX1, IL6ST, JARID2, KAT6A, LIFR, MYF5, OTX1, RIF1, SKIL, SMARCAD1, SOX2, TBX3, ZFHX3, ZIC3

Column: 12920_2024_2080_MOESM2_ESM.xlsx-Target_genes_Venn_diagram-8_common_elements_in_Signaling_pathways_regulating_pluripotency_of_stem_cells_and_TGF-beta_signaling_pathway
Genes (8): ACVR2B, BMP2, BMPR1A, BMPR1B, BMPR2, ID2, ID4, SMAD9

Column: 12920_2024_2080_MOESM2_ESM.xlsx-Target_genes_Venn_diagram-8_common_elements_in_Signaling_pathways_regulating_pluripotency_of_stem_cells_and_Proteoglycans_in_cancer
Genes (8): FZD1, FZD3, FZD5, FZD7, GRB2, WNT11, WNT3, WNT5A

Column: 12920_2024_2080_MOESM2_ESM.xlsx-Target_genes_Venn_diagram-6_common_elements_in_Signaling_pathways_regulating_pluripotency_of_stem_cells_Proteoglycans_in_cancer_and_Rap1_signaling_pathway
Genes (6): AKT3, FGFR1, IGF1, PIK3CA, PIK3CB, PIK3R1

Column: 12920_2024_2080_MOESM2_ESM.xlsx-Target_genes_Venn_diagram-13_elements_included_exclusively_in_TGF-beta_signaling_pathway
Genes (13): BAMBI, BMP5, EP300, GDF6, IFNG, LTBP1, PITX2, RBL1, SMAD6, SMAD7, SP1, TGFBR2, ZFYVE16

Column: 12920_2024_2080_MOESM2_ESM.xlsx-Target_genes_Venn_diagram-15_elements_included_exclusively_in_Proteoglycans_in_cancer
Genes (15): ANK2, ARAF, ARHGEF12, CAMK2D, ELK1, HIF1A, HOXD10, ITGA2, MDM2, PDCD4, PPP1R12A, PPP1R12B, ROCK2, SOS1, TLR4

Column: 12920_2024_2080_MOESM2_ESM.xlsx-Target_genes_Venn_diagram-34_elements_included_exclusively_in_Rap1_signaling_pathway
Genes (34): ADCY8, ADCY9, CALM1, CALM3, CSF1, DOCK4, EFNA2, EFNA3, EPHA2, F2R, FGF12, FGF18, FGF20, FGF4, FLT1, FYB1, GRIN2B, KIT, LPAR1, LPAR3, MAGI1, MAGI2, MAGI3, PARD6B, PARD6G, PDGFD, PDGFRA, PRKD3, RAP1A, RAPGEF5, RASGRP3, SIPA1L3, TEK, VASP
